Paper: PMC6317945
Gene lists read by software from the paper's tables and supplementary files (Rummagene). Names were converted to human gene symbols, whatever the organism studied; row order is not kept.

Column: CAS-110-194-s006.docx-0-RNA-seq_fold-change_1_5_OR-S1-treated_cells_vs_control_cells
Caption: of ChIP‐seq (peak score >10, ±10 kb from transcription start site; Tables S2 and **S3**)  Click here for additional data file
Genes (8): FZD1, FZD10, FZD4, FZD8, WNT10A, WNT16, WNT5A, WNT5B

Column: CAS-110-194-s006.docx-0-H3K27me3_ChIP-seq_MACS_Peak_score_10
Caption: of ChIP‐seq (peak score >10, ±10 kb from transcription start site; Tables S2 and **S3**)  Click here for additional data file
Genes (5): WNT1, WNT3A, WNT6, WNT8A, WNT9B

Column: CAS-110-194-s006.docx-0-RNA-seq_fold-change_1_5_OR-S1-treated_cells_vs_control_cells_and_H3K27me3_ChIP-seq_MACS_Peak_score_10
Caption: of ChIP‐seq (peak score >10, ±10 kb from transcription start site; Tables S2 and **S3**)  Click here for additional data file
Genes (9): FZD2, FZD7, WNT10B, WNT11, WNT3, WNT4, WNT7A, WNT7B, WNT9A

Column: CAS-110-194-s005.docx-0-H3K27me3_ChIP-seq_MACS_Peak_score_10
Caption: by model‐based analysis of ChIP‐seq (peak score >10, ±10 kb from transcription start site; **Tables S2**)  Click here for additional data file
Genes (8): FZD10, FZD9, WNT1, WNT16, WNT3, WNT3A, WNT7A, WNT9B

Column: CAS-110-194-s005.docx-0-RNA-seq_fold-change_1_5_OR-S1-treated_cells_vs_control_cells_and_H3K27me3_ChIP-seq_MACS_Peak_score_10
Caption: by model‐based analysis of ChIP‐seq (peak score >10, ±10 kb from transcription start site; **Tables S2**)  Click here for additional data file
Genes (8): FZD1, FZD2, WNT10B, WNT11, WNT4, WNT6, WNT7B, WNT9A
